Paper: PMC11100094
Source: Rummagene, which extracts columns of genes from supplementary tables. Genes are given as human symbols even where the study used another organism, and not in the table's order.

Column: 12870_2024_5130_MOESM5_ESM.xlsx-Tab_S3-Tab_S3_Primers_utilized_for_qRT-PCR_analysis
Genes (7): CAT, MPV17, PEX14, PEX3, SLC25A17, SOD1, SOD2
